Paper: PMC11806615
Source: Rummagene, which extracts columns of genes from supplementary tables. Genes are given as human symbols even where the study used another organism, and not in the table's order.

Column: 40001_2025_2323_MOESM1_ESM.xls-Sheet1-symbol
Genes (151): CFHR4, XRCC4, C1QC, C5AR1, C1QBP, XRCC6, CD55, PHB1, C6, VTN, BDKRB1, CR1L, A2M, C1RL, CFD, C9, CLTC, ERCC6L, F2R, PLG, CRP, FANCB, MBL2, FANCC, APCS, F3, CR2, F13B, FANCE, C4B, LMAN1, BRCA2, C1QL1, XRCC3, CFHR1, CFHR3, F9, FCN2, F7, CFB, FANCA, F10, KNG1, CFH, CD5L, C1QL2, VWF, C5, SLX4, FANCD2, CPB2, SERPINF2, PROS1, SERPINA1, ERCC1, KRT1, C4B_2, C1QL4, MASP2, GZMM, SERPING1, C3AR1, ITGAX, CFHR2, BRCA1, SLC25A32, COLEC10, F12, ATM, POLR3D, IGLL5, FGB, C8A, C1QTNF5, THBD, TFPI, CFP, COLEC11, C1QL3, FCN3, FANCI, CD59, VSIG4, XRCC1, ERCC8, C4BPA, FANCF, C8B, SUSD4, XPC, F8, COG1, PLAU, ERCC3, C1S, CR1, XPA, CFHR5, ERCC5, FCN1, C8G, CLU, CD93, C1QB, IL1B, KLKB1, FANCM, RGCC, ERCC6, FANCG, F5, CD46, ERCC2, SERPINA5, MASP1, F2, PHB2, ITGAM, C2, TREM2, C4BPB, A1CF, C5AR2, ERCC6L2, IGL, C4A, C1QTNF4, LOC102723407, FANCL, MFAP4, C1R, C3, IGLL1, PROC, SERPINC1, C1QA, UBA1, PALB2, PLAUR, XRCC5, SERPIND1, SERPINE1, ITGB2, RAD23B, C7, ERCC4, PLAT, CFI, XRCC2, LOC102724971, COG2
